Gene lists read by software from the paper's tables and supplementary files (Rummagene). Names were converted to human gene symbols, whatever the organism studied; row order is not kept.

Genes (5): PTPRC, CD44, CD4, CD8A, SELL
Column: v319.xml--Target

Paper: PMC10790303
